Paper: PMC7400547
Gene lists read by software from the paper's tables and supplementary files (Rummagene). Names were converted to human gene symbols, whatever the organism studied; row order is not kept.

Column: 41598_2020_Article_70138.nxml--Unnamed_0
Caption: VPAC1 and all genes encoding thyroid hormone receptors in PBMC from healthy donors (Table **3**)  Correlation between gene expression of the receptors for VIP and for thyroid hormone in PBMC. Spearman’s correlation test performed with the relative mRNA expression levels of VPAC1 or VPAC2 and Thyroid hormone receptorsVPAC1THRATHRBITGAVITGB3
Genes (5): THRA, ITGAV, VIPR1, ITGB3, THRB
